Paper: PMC5645173
Gene lists read by software from the paper's tables and supplementary files (Rummagene). Names were converted to human gene symbols, whatever the organism studied; row order is not kept.

Column: main.nxml--Genes
Caption: SYCP1, TNP1, TNP2, PRM1, PRM2, ACR, and GAPDH, were designed and are listed in **Table 2**  The Sequences of Gene Primers Used for RT-PCR and Real-Time PCRGPR125reverseRETGFRA1THY1UCHL1MAGEA4PLZFSYCP1SYCP3TNP1TNP2PRM1PRM2ACRGADPHTGFBR1AKT3POU2F1ETV3NFYCRORAFGFR3SP1SMAD3ACTB
Genes (24): NFYC ADGRA3 TNP1 SYCP3 RORA TGFBR1 SYCP1 ETV3 RET THY1 PRM1 POU2F1 ACR GFRA1 UCHL1 ZBTB16 SMAD3 TNP2 AKT3 FGFR3 SP1 MAGEA4 PRM2 ACTB
